Gene lists read by software from the paper's tables and supplementary files (Rummagene). Names were converted to human gene symbols, whatever the organism studied; row order is not kept.

Genes (7): ACSBG2, APOB, CYP2C19, ELOVL1, ELOVL2, MTTP, SOD1
Column: VMS3-11-e70285.nxml-TABLE_3-Gene_name

Paper: PMC11875063
